Gene lists read by software from the paper's tables and supplementary files (Rummagene). Names were converted to human gene symbols, whatever the organism studied; row order is not kept.

Genes (23): RPL22, IGF1R, RAP1A, RPL6, RPL39, EIF4G3, HRAS, PIK3R1, RAP2A, MAP2K1, ATF3, RPS28, EIF4E, RPL12, RPL5, RPS15, RPS2, XIAP, EIF1AX, DDIT3, ACTB, EIF3J, RAP1B
Column: media-11.xlsx-JAX_scV33_vs_siV33-Supplementary_Dataset_10_IPA_EIF2_Signaling_Pathway_molecules
Caption: displayed PI3K as part of the biological circuit targeted by tick EVs (Fig. 5B, **Supplementary Dataset 10**)

Genes (43): RPL3, RPS12, RPL13, RPS28, RPL39, TRIB3, RPL23, PIK3R3, RPS4Y1, RPS2, VEGFA, RPS20, RPS24, RPSA, RPL15, MYC, PPP1R15A, RPS15A, RASD1, EIF3J, RPL6, RPL27A, RALB, RPL35, RAP1B, RPL22, RPS19, RPL21, RPLP0, RPL10A, RPL30, RPS5, RPS26, RPS8, RPS7, RPL18A, HSPA5, RRAS2, RPL18, RPL37, RPL28, RPS27A, RPL9
Column: media-11.xlsx-TAC_scV33_vs_siV33-Supplementary_Dataset_10_IPA_EIF2_Signaling_Pathway_molecules
Caption: displayed PI3K as part of the biological circuit targeted by tick EVs (Fig. 5B, **Supplementary Dataset 10**)

Genes (17): RPSA, RPL5, ATF3, RPL18, HRAS, RPS5, EIF1AX, RPL3, RPL35, RPS18, RPL10A, EIF2S2, EIF3J, MYC, RPS2, RPLP0, RPS15A
Column: media-11.xlsx-Naive_Jax_vs_Tac-Supplementary_Dataset_10_IPA_EIF2_signaling_pathway_molecules
Caption: displayed PI3K as part of the biological circuit targeted by tick EVs (Fig. 5B, **Supplementary Dataset 10**)

Genes (35): IL15, LAMA1, MAP2K3, FOS, ITGA6, VIM, RAP1B, HBEGF, IFNGR2, ITGB1, COL3A1, MAP2K1, TGFBR1, IL18, IL1R2, IL6, RAP1A, TGFBR3, JUN, COL5A2, COL1A1, COL5A1, COL6A3, IL33, COL15A1, RAP2A, HRAS, COL6A2, IFNGR1, SNAI2, FN1, IL1R1, COL6A1, TGFBR2, COL1A2
Column: media-10.xlsx-IPA_Wound_Healing-Supplementary_Dataset_9_IPA_wound_healing_signaling_pathway_molecules_of_Jax_siV33_compared_to_Jax_scV33
Caption: Fos and Jun and an increase of expression for Col1a1 and Col1a2 (Fig. 4I, **Supplementary Dataset 9**)

Paper: PMC10659423
